Paper: PMC2774525
Source: Rummagene, which extracts columns of genes from supplementary tables. Genes are given as human symbols even where the study used another organism, and not in the table's order.

Column: v1.xml-Table_1-Gene
Genes (43): AHNAK, AKR1B1, ANXA2, ASAH1, CALR, CCT7, CSTB, CUL1, CUL2, ENO1, FABP5, FGB, GPI, HCK, HCLS1, HSPA8, HSPB1, IDH1, IDH3B, IGF2R, IQGAP1, ITSN2, LGALS1, LRPPRC, MSN, NDUFS1, NRDC, PARVG, PLS3, PSMB2, PTK2B, RPS19, S100P, SERPINB2, SKAP2, SRSF3, TALDO1, TDO2, TIA1, TKT, TLN1, VPS4B, YARS1
